Paper: PMC7010803
Source: Rummagene, which extracts columns of genes from supplementary tables. Genes are given as human symbols even where the study used another organism, and not in the table's order.

Column: fimmu-11-00085.nxml--Target
Caption: all-in-one mix kit (PrimerDesign Ltd, Southampton, UK). cDNA (25 ng), 250 nM specific primers (**Table 2**)  qPCR Primer sequences utilized in this studyPADI1PADI2PADI3PADI4GAPDHACTBIL-6CCL5IL-8Il-1β
Genes (8): ACTB, CCL5, GAPDH, IL6, PADI1, PADI2, PADI3, PADI4
